Paper: PMC12564550
Gene lists read by software from the paper's tables and supplementary files (Rummagene). Names were converted to human gene symbols, whatever the organism studied; row order is not kept.

Column: ijms-26-10127.nxml-Table_2-Gene
Genes (27): ATP7A, ATP7B, CDH1, CDH2, DBT, DLAT, DLD, DLST, EEF1A1, FDX1, GAPDH, GLS, GPX4, GUSB, HPRT1, LIPT1, MTF1, PDHA1, PDHB, RPLP0, RRM2, SLC31A1, SLC7A5, TBP, TWIST1, VIM, YAP1
